Paper: PMC11101463
Gene lists read by software from the paper's tables and supplementary files (Rummagene). Names were converted to human gene symbols, whatever the organism studied; row order is not kept.

Column: 42003_2024_6273_MOESM1_ESM.pdf-1-Gene
Genes (24): ABI3, ACE, ADAM10, AGRN, APH1B, BIN1, CCDC6, CD2AP, CLNK, CLU, CR1, FERMT2, GRN, HAVCR2, HLA-DRB1, MS4A4A, NCK2, PICALM, RIN3, SHARPIN, SORL1, TMEM106B, TNIP1, TREM2

Column: 42003_2024_6273_MOESM1_ESM.pdf-2-Gene
Genes (7): ABCA7, APOE, APP, CASS4, CD33, LILRB2, NTN5
